Paper: PMC9979828
Source: Rummagene, which extracts columns of genes from supplementary tables. Genes are given as human symbols even where the study used another organism, and not in the table's order.

Column: peerj-11-14962-s004.xlsx-Sheet1-GeneSymbol
Caption: of the up- and down-regulated DE-mRNAs and DE-lncRNAs was showed in Tables S3 and **S4**  Differential expression mRNAs  Click here for additional data file
Genes (358): AAK1, AARS1, ABCA9, ABHD5, ACAN, ACOT1, ACOT13, ACSBG2, ACTB, ADAMTS16, ADGRA1, AFAP1, AGBL1, AGR2, ALKBH7, ALPK3, ALS2CL, ANKRD29, ANKUB1, ANXA1, APOBEC3C, AQP3, ARHGAP19, ARHGAP29, ARMC10, ATOH7, AWAT1, AZI2, BAG5, BBLN, BCAN, BIRC6, BLOC1S6, BMF, BTF3, BZW1, C19orf38, C1orf185, C20orf144, C22orf39, C3AR1, C3orf22, CACNG7, CADM1, CALM2, CAPNS2, CARMIL1, CCDC42, CCDC80, CCND2, CD160, CDC25C, CDIN1, CDR2L, CEP41, CEP85, CERKL, CFAP61, CHEK2, CHMP7, CHRNA6, CHST6, CIART, CIZ1, CLCC1, CLDND1, CLEC1A, CLVS1, COQ4, CORO1C, CREBL2, CRTC3, CRY2, CRYGD, CSNK1G1, CTSF, CXCL16, CYB5D2, CYP11B1, DCUN1D5, DDX3X, DEFB118, DGKG, DGKH, DHX16, DHX33, DIO3, DLG2, DNAAF19, DNAJC8, DNM1, DOCK8, DPEP2, DTNB, DUOX1, DYNLL2, EAPP, EDC3, EDN1, EFEMP1, EFNB1, EGLN1, EIF3C, EML4, EMP1, ENTREP2, EPPK1, ERCC5, FADS6, FAM3B, FBRS, FDFT1, FGFBP2, FGR, FLG2, FOXP1, FUBP1, GADD45G, GAL, GALR2, GARNL3, GBA1, GCLM, GGTLC1, GJA5, GLRX3, GLUD1, GMEB2, GNG13, GPC3, GPR139, GPR162, GRAP, GRID2IP, GRIK3, GRIPAP1, H4C6, HACD2, HBQ1, HEXIM1, HGH1, HLCS, HNRNPAB, HPCAL1, HYKK, ICAM1, ICMT, ID1, ID4, IDS, IFFO2, IL21R, ING1, ING2, ISOC2, ITGA4, ITGB6, JPH1, JUN, KATNB1, KCNC4, KCNF1, KIAA0930, KLF9, KRTAP19-7, KRTAP22-1, KRTAP25-1, KRTAP9-7, LAMA1, LCMT2, LEKR1, LRATD1, LRATD2, LRRN2, LRTOMT, LSM2, LVRN, MAD1L1, MATN4, MB21D2, METTL15, MEX3C, MINDY2, MLXIPL, MMADHC, MMP25, MND1, MPL, MRM2, MTG1, MXRA5, MYD88, MYL3, NAA10, NAA30, NAGPA, NCAM2, NCAPH, NDUFV1, NFX1, NHSL1, NID1, NMT1, NOG, NPIPB2, NPM1, NR2F2, NSFL1C, OBSL1, OOSP3, OR4C15, OR4C6, OR5M1, ORAI2, PCDHGC3, PCYOX1, PHF23, PHOX2B, PIK3R1, PJA2, PKD2, PLAA, PLAAT2, PLCB4, PLEKHA6, PLIN3, PLXNB1, PODXL2, POLR1F, PPAT, PPFIA2, PPP1R12A, PPP1R27, PRADC1, PRB1, PRB2, PRDX1, PRKAR1A, PRR5, PSG4, PTPN14, PXDN, PXN, PYCR2, PZP, RAB3IL1, RAB3IP, RBM20, RDH8, RGCC, RIPOR1, RMI2, RMP64, RNASE1, RND3, RNF34, RPL17, RPL37A, RPLP1, RPRML, RPS20, RPTN, RSPRY1, RTL6, SAGE1, SAYSD1, SCIMP, SCOC, SEC14L5, SELENOP, SERPINA1, SERPINB8, SFXN2, SIGLEC6, SIMC1, SLC17A6, SLC24A2, SLC29A3, SLC35B4, SLC35F3, SLC9A1, SMIM5, SNCA, SOWAHA, SPATA13, SPOPL, SPRY3, SPTB, STKLD1, SUSD1, TAS2R40, TBC1D25, TBC1D3B, TBCD, TCEAL3, TCP11L2, TCTN1, TENM4, TES, TEX101, TGFBR3L, TGS1, THBD, TLK2, TM9SF2, TMEM178B, TMEM236, TMEM53, TMEM71, TMEM86B, TMSB10, TMTC2, TREML2, TRH, TRIM6, TRIM73, TSC22D1, TYW1B, UBB, UBL3, UMOD, UMODL1, UMPS, UPK1B, UQCC3, USP9Y, VCX3A, VNN2, VPS18, VPS9D1, VWDE, WAS, WDFY2, WDR53, WDR59, WNT9A, XAGE1B, XAGE2, XK, YIF1A, ZBED2, ZBTB24, ZFYVE9, ZNF154, ZNF175, ZNF215, ZNF28, ZNF284, ZNF324, ZNF385B, ZNF410, ZNF503, ZNF599, ZNF689, ZNF736, ZNF764, ZNF827, ZNF860
